Paper: PMC5800282
Source: Rummagene, which extracts columns of genes from supplementary tables. Genes are given as human symbols even where the study used another organism, and not in the table's order.

Column: 12885_2018_4016_MOESM1_ESM.docx-0-Control_genes
Caption: Expression profiling of the 3**1**  Control and discriminant gene targets assessed by the GEP test. (DOCX 12 kb)
Genes (7): CXCL14, EIF1B, PPL, TRIM29, KRT14, BTG1, KRT6B

Column: 12885_2018_4016_MOESM1_ESM.docx-0-Unnamed_1
Caption: Expression profiling of the 3**1**  Control and discriminant gene targets assessed by the GEP test. (DOCX 12 kb)
Genes (10): CLCA2, ROBO1, S100A9, MGP, AQP3, GJA1, LTA4H, YKT6, DSC1, SAP130

Column: 12885_2018_4016_MOESM1_ESM.docx-0-Unnamed_2
Caption: Expression profiling of the 3**1**  Control and discriminant gene targets assessed by the GEP test. (DOCX 12 kb)
Genes (10): CST6, RBM23, ID2, CRABP2, SPRR1B, FXR1, S100A8, TYRP1, ARG1, SPP1
